Paper: PMC4508144
Source: Rummagene, which extracts columns of genes from supplementary tables. Genes are given as human symbols even where the study used another organism, and not in the table's order.

Column: jcmm0018-1035-sd2.docx-1-Gene_Symbol
Genes (31): TGM2, HMGA1, PPIA, TXNRD1, RAN, ACAA1, VAT1, PRDX1, SCRN1, EHD2, RASIP1, CAVIN2, FLNB, EEA1, C6orf58, RCN1, VWF, STIP1, UCHL1, HMGB1, WDR1, CDC37, HPRT1, NQO1, CSRP1, APEX1, FSCN1, HINT1, ACLY, MCAM, LDHB

Column: jcmm0018-1035-sd2.docx-3-Gene_Symbol
Genes (29): GPX1, VAT1, TYRP1, ZYX, ALDOA, CAVIN2, PLOD1, SPAG1, P3H3, ACTN1, CSRP1, FABP5, MCAM, CNN2, VWF, FLNB, NUTF2, AHSG, TGM2, WDR1, CAVIN1, TPP1, EHD2, CRIP2, HSPB1, COTL1, ACTN4, FSCN1, PEA15
